Paper: PMC12044835
Source: Rummagene, which extracts columns of genes from supplementary tables. Genes are given as human symbols even where the study used another organism, and not in the table's order.

Column: 12964_2025_2215_MOESM1_ESM.docx-0-Target
Genes (8): CD63, CD81, CD9, F3, GAPDH, HSP90B1, ITGA2B, TSG101

Column: 12964_2025_2215_MOESM2_ESM.xlsx-Tabelle1-Unnamed_2
Genes (2068): A1BG, A2M, AARS1, AARSD1, AASDHPPT, ABCE1, ABCF2, ABHD14B, ABI1, ABI3BP, ACAA1, ACAN, ACAP2, ACAT1, ACAT2, ACE, ACHE, ACLY, ACO1, ACOT7, ACP1, ACSS2, ACTA2, ACTL6A, ACTN1, ACTN4, ACTR1A, ACTR1B, ACTR2, ACTR3, ACY1, ADA, ADAM10, ADAM15, ADAM17, ADAM9, ADAMTS1, ADAMTS13, ADAMTSL2, ADAMTSL4, ADGRE5, ADGRF5, ADGRG1, ADGRG6, ADH1C, ADH5, ADK, ADRB2, ADRM1, ADSL, AEBP1, AFDN, AFM, AGA, AGL, AGRN, AGT, AHCY, AHCYL1, AHNAK, AHSA1, AHSG, AIDA, AIMP1, AIMP2, AJUBA, AK1, AKR1A1, AKR1B1, AKR1B10, AKR1C8, AKR1D1, AKR7A2, AKT2, ALAD, ALB, ALCAM, ALDH16A1, ALDH1A1, ALDH1A3, ALDH1L1, ALDH1L2, ALDH7A1, ALDH8A1, ALDH9A1, ALDOA, ALDOB, ALDOC, ALPL, AMBP, AMDHD1, AMH, AMIGO2, AMPD2, ANGPTL2, ANGPTL3, ANKFY1, ANKRD30A, ANPEP, ANTXR1, ANTXR2, ANXA1, ANXA11, ANXA2, ANXA3, ANXA4, ANXA5, ANXA7, AOC1, AOC3, AP1B1, AP1G1, AP1M2, AP1S1, AP2A1, AP2A2, AP2B1, AP2M1, AP3B1, APCS, APEH, APEX1, APLP2, APMAP, APOA1, APOA2, APOB, APOC1, APOC2, APOC3, APOD, APOH, APOM, APP, APRT, ARCN1, ARF4, ARF5, ARF6, ARG1, ARHGAP17, ARHGAP25, ARHGAP45, ARHGDIA, ARHGDIB, ARHGEF7, ARL1, ARL3, ARMC10, ARMC8, ARPC1A, ARPC1B, ARPC2, ARPC3, ARPC4, ARPC5, ARPC5L, ARRB1, ARRDC1, ARSA, ARSG, ART3, ASAH2, ASAP2, ASL, ASNS, ASPN, ASS1, ATF6, ATF6B, ATG3, ATIC, ATP1A1, ATP1B1, ATP1B3, ATP2B4, ATP5F1B, ATP6AP1, ATP6AP2, ATP6V1A, ATP6V1B2, ATP6V1C1, ATP6V1D, ATP6V1E1, ATP6V1H, ATRN, ATXN10, AXL, AZGP1, B2M, B3GALT6, B3GNT2, B3GNT5, B4GALNT1, B4GALT1, B4GALT2, B4GALT5, B4GAT1, BAIAP2, BAIAP2L1, BANF1, BASP1, BAX, BCAM, BCHE, BCL2L13, BGN, BHMT, BKGD, BLMH, BLVRA, BLVRB, BMP1, BMPER, BOLA2, BPGM, BPNT1, BPNT2, BRK1, BROX, BSG, BST1, BTD, BUB3, BYSL, BZW1, BZW2, C16orf46, C1QBP, C1QTNF3, C1R, C1RL, C2, C3, C4B, C5, C6, C8A, C8B, CA1, CA11, CA2, CA3, CAB39, CACNA2D1, CACYBP, CAD, CADM1, CALD1, CALR, CALR3, CALU, CAMK1, CAMP, CAND1, CAP1, CAP2, CAPN1, CAPN2, CAPN7, CAPNS1, CAPZA1, CAPZA2, CAPZB, CARHSP1, CARM1, CASK, CASP3, CASP6, CAT, CAV1, CAV2, CAVIN1, CBLN2, CBLN4, CBR1, CBR3, CBX3, CCAR2, CCBE1, CCDC126, CCDC62, CCDC63, CCN1, CCN2, CCS, CCT2, CCT3, CCT4, CCT5, CCT6A, CCT6B, CCT7, CCT8, CD109, CD14, CD151, CD248, CD276, CD44, CD46, CD47, CD55, CD58, CD59, CD63, CD81, CD82, CD9, CD99, CDC37, CDC42, CDCP1, CDH1, CDH11, CDH13, CDH15, CDH19, CDH2, CDH3, CDH5, CDH6, CDHR2, CDHR5, CDK1, CELF1, CEP55, CERT1, CES1, CFB, CFD, CFH, CFL1, CHAD, CHL1, CHMP1A, CHMP1B, CHMP2A, CHMP2B, CHMP3, CHMP4A, CHMP4B, CHMP5, CHP1, CHPF, CHRD, CHST14, CHST3, CHST5, CHST7, CILP, CILP2, CKAP5, CKB, CKM, CLASP1, CLDN1, CLDND1, CLEC11A, CLEC3B, CLIC1, CLIC4, CLN5, CLSTN1, CLTA, CLTB, CLTC, CLU, CMBL, CMPK1, CNDP1, CNDP2, CNMD, CNN2, CNOT1, CNP, CNRIP1, CNTFR, CNTN1, CNTN3, CNTN4, CNTN5, COL10A1, COL11A1, COL11A2, COL12A1, COL14A1, COL15A1, COL17A1, COL18A1, COL1A1, COL1A2, COL21A1, COL2A1, COL4A1, COL4A2, COL5A1, COL6A1, COL6A2, COL6A3, COL6A6, COL7A1, COL9A1, COL9A3, COLEC10, COLEC12, COLGALT1, COMMD3, COMMD4, COMMD5, COMP, COPA, COPB1, COPB2, COPG1, COPS2, COPS3, COPS4, COPS5, COPS6, COPS7B, COPS8, COPZ1, CORO1A, CORO1B, CORO1C, COTL1, CP, CPA4, CPB2, CPD, CPM, CPN1, CPN2, CPNE1, CPNE2, CPNE3, CPNE8, CPOX, CPQ, CPS1, CPVL, CR2, CRABP2, CRIM1, CRISP3, CRK, CRKL, CRLF3, CRTAC1, CRTAP, CRYAB, CRYGC, CRYZ, CS, CSAD, CSE1L, CSF1R, CSK, CSNK1A1, CSNK2B, CSPG4, CSRP1, CST3, CSTB, CTBP1, CTBS, CTNNA1, CTNNB1, CTNND1, CTPS1, CTPS2, CTSA, CTSB, CTSC, CTSD, CTSF, CTSH, CTSV, CTSZ, CTTN, CUL1, CUL2, CUL3, CUL4A, CUTA, CYFIP1, CYP4B1, CYRIB, CZIB, D2HGDH, DAG1, DAGLB, DARS1, DBH, DBNL, DCBLD2, DCD, DCHS1, DCTN1, DCTN2, DCUN1D1, DCXR, DDAH1, DDAH2, DDB1, DDR1, DDX1, DDX17, DDX21, DDX39A, DDX39B, DDX3X, DDX5, DDX6, DENR, DERA, DHRS11, DHX15, DHX9, DIAPH1, DIP2B, DIPK2B, DIS3, DKK1, DKK3, DMBT1, DMKN, DNAJA1, DNAJA2, DNAJB1, DNAJB11, DNAJC3, DNM1L, DNM2, DNM3, DNPEP, DOCK5, DPEP2, DPM1, DPP3, DPP4, DPYD, DPYS, DPYSL2, DRG1, DSG2, DSP, DSTN, DUSP9, DYNC1H1, DYNC1I2, DYNLL1, DYNLRB1, ECM1, ECPAS, EEA1, EEF1A2, EEF1D, EEF1G, EEF2, EFCAB5, EFEMP1, EFEMP2, EFHD2, EFL1, EFNB1, EFTUD2, EGFL7, EGFR, EHD1, EHD2, EHD3, EHD4, EIF2S1, EIF2S2, EIF2S3, EIF3A, EIF3B, EIF3D, EIF3E, EIF3F, EIF3G, EIF3H, EIF3I, EIF3K, EIF3L, EIF3M, EIF4A1, EIF4A2, EIF4A3, EIF4E, EIF4G1, EIF4G2, EIF4H, EIF5, EIF5A, EIF6, ELAVL1, ELOB, ELOC, ELP3, EMG1, EMILIN3, EML1, EML2, EML4, ENAH, ENG, ENO1, ENO3, ENOSF1, ENPEP, ENPP1, ENPP2, EPB41, EPB41L2, EPCAM, EPHA2, EPHA4, EPHB2, EPHB4, EPHX2, EPN1, EPRS1, EPS15, ERAP1, ERBB2, ERH, ERP44, ESAM, ESD, ETF1, EVA1A, EXOC4, EXOSC1, EXT1, EXT2, EXTL2, EZR, F10, F11, F11R, F13A1, F3, F7, F9, FABP1, FABP3, FABP4, FABP5, FAH, FAHD2A, FAM20C, FAM3C, FAP, FARSA, FARSB, FASN, FAT1, FAT2, FAT3, FAT4, FBLN1, FBLN2, FBLN5, FBLN7, FBN1, FBN2, FBP1, FBXO7, FCGBP, FCGR3A, FDPS, FERMT1, FERMT2, FERMT3, FETUB, FGA, FGB, FGFBP1, FGFR1, FGFR4, FGG, FGL1, FH, FHL1, FHOD1, FJX1, FKBP10, FKBP1A, FKBP4, FKBP9, FLG2, FLII, FLNA, FLNB, FLNC, FLOT1, FLOT2, FLT4, FMNL2, FMOD, FN1, FN3KRP, FNTA, FRAS1, FREM2, FRMPD4, FSCN1, FST, FSTL1, FTCD, FTH1, FTL, FUCA1, FUCA2, G3BP1, G6PD, GAA, GABARAPL2, GALE, GALK1, GALK2, GALM, GALNS, GALNT1, GALNT10, GALNT2, GALNT5, GALNT7, GALT, GANAB, GAPDH, GAPVD1, GARS1, GART, GASK1A, GBA1, GBA3, GBE1, GC, GCLC, GCLM, GCN1, GDF1, GDF15, GDI1, GDI2, GET3, GFPT1, GGH, GGT5, GHR, GIPC1, GLA, GLB1, GLB1L, GLCE, GLDN, GLG1, GLIPR2, GLO1, GLOD4, GLRX3, GLT8D1, GM2A, GMFG, GMPPA, GMPPB, GMPR2, GMPS, GNA11, GNA13, GNAI1, GNAI2, GNAI3, GNAS, GNB1, GNB2, GNB3, GNB4, GNE, GNG12, GNG5, GNPNAT1, GNPTG, GNS, GOLM1, GOLPH3, GOT1, GPC1, GPD1, GPD1L, GPI, GPLD1, GPNMB, GPRC5A, GPS1, GPX3, GRB2, GRHPR, GRN, GRWD1, GSN, GSPT1, GSR, GSS, GSTA3, GSTA5, GSTM1, GSTM2, GSTO1, GSTP1, GSTT1, GUCY1A1, GUCY1B1, GUK1, GXYLT1, H2AC21, H3-7, H4C1, H6PD, HABP2, HAPLN1, HAPLN3, HARS1, HBA1, HBB, HBD, HBG1, HEBP1, HEBP2, HEG1, HEPH, HEXA, HEXB, HGD, HGFAC, HIKESHI, HINT1, HK1, HK3, HLA-C, HLA-G, HLX, HMCN1, HMCN2, HMGB2, HMGCS1, HNMT, HNRNPA1, HNRNPA2B1, HNRNPA3, HNRNPC, HNRNPD, HNRNPF, HNRNPH1, HNRNPH3, HNRNPK, HNRNPL, HNRNPM, HNRNPR, HNRNPU, HNRNPUL2, HP, HPD, HPN, HPR, HPRT1, HPX, HRAS, HRNR, HS3ST1, HS6ST2, HSP90AA1, HSP90AB1, HSP90B1, HSPA13, HSPA2, HSPA4, HSPA4L, HSPA5, HSPA6, HSPA8, HSPA9, HSPB1, HSPBP1, HSPD1, HSPG2, HSPH1, HTRA1, HUWE1, HYAL1, HYOU1, IARS1, ICAM2, ICAM3, ICOSLG, IDE, IDH1, IDS, IGDCC4, IGF1R, IGF2, IGF2BP2, IGF2BP3, IGF2R, IGFALS, IGFBP2, IGFBP3, IGFBP4, IGFBP6, IGFBP7, IGFL1, IGLL5, IGSF3, IGSF8, IHH, IL1R2, IL1RAP, IL33R, IL6ST, ILF2, ILF3, ILK, IMPDH2, INHBA, INPP1, IPO4, IPO5, IPO7, IPO9, IQGAP1, IQGAP2, ISLR, ISOC1, IST1, ISYNA1, ITCH, ITGA2, ITGA3, ITGA4, ITGA5, ITGA6, ITGAV, ITGB1, ITGB3, ITGB4, ITGB6, ITIH2, ITIH4, ITM2B, JAG1, JAG2, JAK3, JCHAIN, JUP, KARS1, KATNAL2, KCTD12, KERA, KHSRP, KIAA0319L, KIF1A, KIF2A, KIF5B, KIRREL1, KIT, KLK5, KLK6, KLKB1, KNG1, KPNB1, KPRP, KRAS, KRT1, KRT10, KRT14, KRT16, KRT17, KRT18, KRT2, KRT5, KRT7, KRT78, KRT8, KRT85, KRT9, KTN1, L1CAM, LAMA1, LAMA2, LAMA3, LAMA5, LAMB1, LAMB2, LAMB3, LAMC1, LAMC2, LAMP1, LAMP2, LANCL1, LAP3, LARS1, LASP1, LCAT, LCMT1, LCN1, LCN2, LCP1, LCP2, LDHA, LDHB, LDLR, LECT2, LEPROT, LFNG, LGALS1, LGALS3, LGALS3BP, LGALS8, LGALSL, LILRA2, LILRA3, LILRB5, LIMS1, LIPA, LIPC, LMAN1, LMAN2, LMNA, LMNB2, LOXL2, LPL, LPP, LRBA, LRG1, LRP1, LRP5, LRPAP1, LRRC57, LRRC59, LRRC8A, LRRN1, LSM2, LSM3, LSM4, LSM6, LSR, LTA4H, LTBP1, LTBP2, LTBP3, LTBP4, LTF, LUM, LYN, LYPLA1, LYPLA2, LYVE1, LYZ, MACF1, MACROH2A1, MAGED2, MAMDC2, MAN1A1, MAN2A1, MAN2A2, MAN2B1, MANBA, MAP2K1, MAP2K3, MAP2K4, MAP4K4, MAPK1, MAPK14, MAPK15, MAPRE1, MAPRE2, MAPRE3, MARCKS, MARCKSL1, MARS1, MASP1, MASP2, MAT1A, MAT2A, MAT2B, MATN1, MATN3, MATN4, MATR3, MB, MBTPS1, MCAM, MCM3, MCM4, MCM6, MCM7, MCTS1, MDH1, MDH2, ME1, MEAK7, MEGF10, MEGF8, MEMO1, MEST, MET, MFAP2, MFAP5, MFGE8, MGAM, MGAT1, MGAT2, MGAT5, MIA, MICAL1, MIF, MINK1, MINPP1, MITD1, MLH1, MMP1, MMP14, MMP16, MMP2, MMP9, MMRN1, MMRN2, MMS19, MOB4, MON2, MOV10, MPO, MPRIP, MPST, MPZL1, MRC1, MRC2, MRE11, MRI1, MSN, MST1, MSTN, MTAP, MTHFD1, MTPN, MTREX, MUC6, MUCL1, MVB12A, MXRA8, MYBBP1A, MYD88, MYH9, MYL6, MYLK, MYO1B, MYO1C, MYOF, NAA15, NAA50, NACA, NAGA, NAGK, NAGLU, NAMPT, NANS, NAP1L1, NAP1L4, NAPA, NARS1, NAT1, NAXE, NBEAL2, NCAM1, NCAM2, NCK1, NCKAP1, NCS1, NCSTN, NDRG1, NDRG2, NDST1, NDST2, NECTIN2, NEDD4, NEDD8, NEK9, NELFA, NELL2, NEO1, NEU1, NFASC, NHLRC2, NHSL3, NIBAN1, NIBAN2, NID1, NIT2, NME2, NME3, NMT1, NONO, NOP2, NOP56, NOTCH1, NOTCH2, NOTCH3, NOTCH4, NPEPPS, NPL, NPM1, NPR3, NPTN, NPTX1, NQO1, NQO2, NRBP1, NRCAM, NRP1, NRP2, NRXN1, NSF, NSFL1C, NSUN2, NT5C2, NT5C3A, NT5E, NTMT1, NTN4, NUBP2, NUCB1, NUDC, NUDCD1, NUDT21, NUDT3, NUDT5, NUMA1, NUTF2, OAF, OARD1, OGFR, OGN, OIT3, OLA1, OLFM2, OLFML2A, OLFML3, OMD, OPTN, ORM1, ORM2, OSBPL9, OSCAR, OSMR, OSTF1, OTUB1, OXSR1, P3H1, P4HA1, P4HA2, P4HB, PA2G4, PABPC1, PABPC4, PACS1, PACSIN2, PAFAH1B1, PAFAH1B2, PAFAH1B3, PAH, PAICS, PAIP1, PAK2, PAPSS2, PARK7, PARP1, PARVB, PBDC1, PBLD, PCBP1, PCBP2, PCDH1, PCDH12, PCDH17, PCDH18, PCDHGC3, PCMT1, PCNA, PCOLCE, PCOLCE2, PCSK5, PCYOX1, PCYOX1L, PDCD10, PDCD1LG2, PDCD4, PDCD6, PDCD6IP, PDE5A, PDGFC, PDGFRB, PDIA3, PDIA4, PDIA6, PDLIM1, PDLIM5, PDLIM7, PDXDC1, PDXP, PEAR1, PEBP1, PEBP4, PEF1, PEG10, PEPD, PFAS, PFKL, PFKM, PFKP, PFN1, PFN2, PGAM1, PGAM4, PGC, PGD, PGK1, PGLS, PGLYRP2, PGM1, PGM2, PGM3, PHGDH, PHLDA2, PHPT1, PI16, PIBF1, PICALM, PIK3CG, PIP, PIP4K2A, PITPNB, PKD1, PKDCC, PKHD1L1, PKLR, PKM, PKN1, PKP3, PLA1A, PLA2G15, PLA2G2D, PLA2G4A, PLA2G7, PLAT, PLAU, PLAUR, PLBD2, PLCB3, PLD3, PLD4, PLEC, PLEK, PLEKHB2, PLOD1, PLOD2, PLOD3, PLP2, PLS1, PLS3, PLSCR1, PLSCR3, PLTP, PLVAP, PLXDC2, PLXNA1, PLXNA3, PLXNB1, PLXNB2, PLXND1, PM20D1, PMM2, PNP, PNPO, POFUT4, POLR2H, PON1, POSTN, PPA1, PPAT, PPCS, PPIA, PPIB, PPIC, PPID, PPIE, PPIH, PPM1A, PPM1F, PPME1, PPP1CA, PPP1CB, PPP1R3D, PPP1R7, PPP2CA, PPP2R1A, PPP2R2A, PPP2R5C, PPP3CA, PPP5C, PPP6C, PPP6R3, PPT1, PPT2, PRCP, PRDX1, PRDX2, PRDX3, PRDX4, PRDX5, PRDX6, PREP, PRG4, PRKACA, PRKACG, PRKAR1A, PRKAR2A, PRKAR2B, PRKCSH, PRKDC, PRKG1, PRMT1, PRNP, PROCR, PROZ, PRPS1, PRPSAP1, PRRC1, PRSS23, PRTN3, PRXL2B, PSAP, PSAT1, PSMA1, PSMA2, PSMA3, PSMA4, PSMA5, PSMA6, PSMA7, PSMB1, PSMB2, PSMB3, PSMB4, PSMB5, PSMB6, PSMB7, PSMB8, PSMB9, PSMC1, PSMC2, PSMC3, PSMC4, PSMC5, PSMC6, PSMD1, PSMD10, PSMD11, PSMD12, PSMD13, PSMD14, PSMD2, PSMD3, PSMD4, PSMD5, PSMD6, PSMD7, PSMD8, PSME1, PSME2, PSPH, PTBP1, PTGDS, PTGES3, PTGFRN, PTGR1, PTGR2, PTK2, PTK2B, PTK7, PTPA, PTPN11, PTPN23, PTPN6, PTPN7, PTPRD, PTPRE, PTPRF, PTPRG, PTPRJ, PTPRK, PTPRM, PTPRS, PTPRZ1, PTTG1IP, PTX3, PUF60, PURB, PVR, PXDN, PXN, PYCR2, PYCR3, PYGB, PYGL, PZP, QARS1, QDPR, QPCT, QPRT, QSOX1, QSOX2, RAB10, RAB14, RAB18, RAB1A, RAB1B, RAB21, RAB25, RAB2A, RAB33B, RAB34, RAB35, RAB4A, RAB5A, RAB5B, RAB5C, RAB6A, RAB7A, RAB8A, RAB8B, RABGAP1, RABGGTA, RAC1, RAC2, RACK1, RAD23B, RAD54B, RALA, RALB, RAN, RANBP1, RAP1A, RAP1B, RAP1GDS1, RAP2B, RAP2C, RARRES1, RARS1, RASA1, RASGRP2, RBBP7, RBP1, RBP4, RCC1, RCC2, RCN2, RCN3, REEP5, RELCH, RELN, RGN, RGS10, RHOA, RHOD, RHOF, RHOG, RIC8A, RNASE4, RNASET2, RNH1, RNPEP, RO60, ROBO1, ROBO2, ROBO4, ROCK1, ROCK2, RP2, RPA2, RPL10, RPL10A, RPL11, RPL12, RPL13, RPL13A, RPL14, RPL15, RPL17, RPL18, RPL18A, RPL21, RPL22, RPL23, RPL24, RPL26, RPL27, RPL27A, RPL28, RPL29, RPL3, RPL30, RPL31, RPL34, RPL36, RPL37A, RPL4, RPL5, RPL6, RPL7, RPL7A, RPL8, RPL9, RPLP0, RPLP1, RPLP2, RPS10, RPS11, RPS12, RPS13, RPS14, RPS15A, RPS16, RPS17, RPS18, RPS19, RPS2, RPS20, RPS23, RPS24, RPS25, RPS26, RPS27, RPS28, RPS3, RPS3A, RPS4X, RPS5, RPS6, RPS6KA3, RPS7, RPS8, RPS9, RPSA, RRAS, RRAS2, RRM1, RSL1D1, RSU1, RTCA, RTCB, RTN4, RTN4RL2, RTRAF, RUVBL1, RUVBL2, S100A1, S100A10, S100A11, S100A13, S100A14, S100A16, S100A2, S100A6, S100A7, SAA4, SAE1, SAP18, SARS1, SBDS, SCARB1, SCFD1, SCGB3A2, SCIN, SCPEP1, SCRIB, SCRN3, SCYL1, SCYL2, SDC1, SDC4, SDCBP, SDK1, SDK2, SEC23IP, SEC24C, SEC31A, SECTM1, SELENBP1, SELENOP, SELL, SEMA3A, SEMA3B, SEMA3C, SEMA3F, SEMA3G, SEMA4B, SEMA4C, SEMA4G, SEMA6C, SEMA6D, SEMA7A, SEPTIN10, SEPTIN11, SEPTIN2, SEPTIN4, SEPTIN7, SEPTIN8, SEPTIN9, SERPINA1, SERPINA11, SERPINA3, SERPINA6, SERPINA7, SERPINB2, SERPINB6, SERPINC1, SERPIND1, SERPINE1, SERPINE2, SERPINF1, SERPINF2, SERPING1, SERPINH1, SF1, SF3A2, SF3A3, SFN, SFTPB, SGCE, SGTA, SH3BGRL2, SH3BGRL3, SH3GL1, SH3GLB1, SH3PXD2A, SHBG, SHMT1, SIL1, SIRT2, SKIC8, SKP1, SLC16A1, SLC16A3, SLC1A5, SLC22A8, SLC26A7, SLC29A1, SLC2A1, SLC30A1, SLC38A1, SLC38A2, SLC38A5, SLC39A10, SLC39A14, SLC3A2, SLC43A3, SLC44A1, SLC44A2, SLC4A7, SLC5A3, SLC5A6, SLC6A8, SLC7A1, SLC7A5, SLIRP, SLITRK4, SLK, SMPD1, SMPDL3A, SMS, SNAP23, SND1, SNED1, SNF8, SNRPA1, SNRPD2, SNRPD3, SNRPE, SNU13, SNX1, SNX12, SNX18, SNX2, SNX3, SNX33, SNX4, SNX5, SNX6, SNX9, SOD2, SORD, SPAG9, SPARC, SPARCL1, SPAST, SPG7, SPINT2, SPON1, SPON2, SPP2, SPTAN1, SPTBN1, SRC, SRGAP1, SRI, SRM, SRP14, SRP19, SRP68, SRP9, SRPX2, SRSF11, SRSF7, SSB, SSBP1, SSC5D, SSRP1, ST13, ST14, ST3GAL6, ST6GAL1, ST8SIA4, STAB1, STAB2, STARD10, STAT1, STAT3, STAT5B, STC2, STIP1, STK24, STOM, STRAP, STUB1, STX7, STXBP1, STXBP2, STXBP3, SUB1, SULT1C2, SULT1C4, SULT1E1, SUPT20H, SURF4, SUSD2, SVEP1, SYNCRIP, SYTL4, TACC1, TACSTD2, TAGLN, TAGLN2, TALDO1, TAOK3, TARDBP, TARS1, TATDN1, TBC1D8B, TBCB, TCEA1, TCP1, TCTN3, TEK, TENM2, TES, TF, TFG, TFRC, TG, TGFB1, TGFB1I1, TGFB2, TGFBI, TGFBR3, TGM2, TGOLN2, THBS1, THBS2, THBS3, THBS4, THOP1, TIAL1, TIE1, TIMD4, TIMP1, TIMP2, TIMP3, TINAGL1, TJP2, TK2, TKFC, TKT, TLN1, TM4SF1, TM9SF2, TMBIM1, TMED2, TMPRSS11E, TNC, TNN, TNPO1, TNPO2, TNPO3, TNS3, TNXB, TOLLIP, TOP1, TOR1B, TOR2A, TPI1, TPM1, TPM3, TPM4, TPP2, TPR, TPT1, TRAPPC8, TREH, TRIM25, TRIM28, TRIP12, TRMT112, TSG101, TSKU, TSLIG1, TSN, TSPAN14, TSPAN2, TSPAN5, TSPAN6, TSPAN9, TTC38, TTLL12, TTN, TTR, TTYH3, TUBA1A, TUBA4A, TUBAL3, TUBB, TUBB3, TUBB4A, TUBB4B, TUBB6, TUBGCP2, TWF2, TXN, TXNDC17, TXNDC5, TXNDC9, TXNL1, TXNRD1, U2AF2, UAP1, UBA1, UBA2, UBA5, UBA6, UBAC1, UBAC2, UBE2D3, UBE2I, UBE2L3, UBE2M, UBE2N, UBE2O, UBE2V1, UBE2V2, UBFD1, UBR4, UCHL3, UEVLD, UGDH, UGGT1, UGP2, UMOD, UMPS, UNC13D, UNC45A, UPF1, UPP2, UROC1, UROD, USO1, USP14, USP15, USP5, USP7, USP9X, UXS1, VAMP8, VARS1, VASN, VASP, VAT1, VBP1, VCAM1, VCAN, VCL, VCP, VEGFA, VIM, VLDLR, VNN1, VPS13C, VPS25, VPS26B, VPS28, VPS29, VPS35, VPS35L, VPS36, VPS37B, VPS37C, VPS45, VPS4A, VPS4B, VTA1, VTN, VWA1, VWCE, VWF, WARS1, WASHC5, WDR1, WDR37, WDR77, WDR82, WNK2, WNT10A, WNT5B, XPNPEP1, XPNPEP2, XPO1, XPO7, XPOT, XRCC5, XRCC6, XYLB, XYLT2, YARS1, YBX1, YKT6, YWHAB, YWHAE, YWHAG, YWHAH, YWHAQ, YWHAZ, ZC3H10, ZC3HAV1, ZNF227, ZPR1, ZYX

Column: 12964_2025_2215_MOESM3_ESM.xlsx-Tabelle1-Unnamed_5
Genes (9): ARF4, CPM, ITGB1, NAPA, PYGB, SCARB1, SERPINE1, TFRC, YWHAE

Column: 12964_2025_2215_MOESM3_ESM.xlsx-Tabelle1-Unnamed_6
Genes (8): B4GALT1, CD63, ECM1, EIF4A1, GBE1, REG1A, SERPINA1, SPARC

Column: 12964_2025_2215_MOESM3_ESM.xlsx-Tabelle1-Unnamed_7
Genes (10): ARF1, CPQ, HSP90AB1, ITGB4, SERPINA1, SERPINA6, SERPINE1, SPARC, UBE2D3, XYLT2

Column: 12964_2025_2215_MOESM3_ESM.xlsx-Tabelle1-Unnamed_8
Genes (9): CSAD, CTNND1, MCM7, PLOD2, SERPINE1, SERPINE2, SLC2A1, TSG101, WDR1

Column: 12964_2025_2215_MOESM3_ESM.xlsx-Tabelle1-Unnamed_9
Genes (9): CNDP2, COPB1, CPQ, ENO1, LAMC2, MCM7, PLOD2, PREP, RPLP0

Column: 12964_2025_2215_MOESM3_ESM.xlsx-Tabelle1-Unnamed_10
Genes (9): ACTB, CA2, CTSV, ENO1, ENO3, HNRNPU, ITGB3, PYGL, VPS4B

Column: 12964_2025_2215_MOESM3_ESM.xlsx-Tabelle1-Unnamed_11
Genes (9): CASP6, CDH6, CLTC, HK1, LIPA, PLOD1, PNP, RPL6, SERPINE1

Column: 12964_2025_2215_MOESM3_ESM.xlsx-Tabelle1-Unnamed_12
Genes (10): CLU, COL12A1, GMPPB, MAN1A1, NAMPT, NDST1, PREP, PSMD8, SGCE, USO1

Column: 12964_2025_2215_MOESM3_ESM.xlsx-Tabelle1-Unnamed_13
Genes (9): ATP1A1, CASP6, CDH1, CTSV, LGALS3, ME1, PTGDS, SYNCRIP, TNC

Column: 12964_2025_2215_MOESM3_ESM.xlsx-Tabelle1-Unnamed_14
Genes (10): ACP1, AMH, C8B, CA2, EGFR, GMPPA, IDS, PHGDH, PLOD3, PSMD7

Column: 12964_2025_2215_MOESM3_ESM.xlsx-Tabelle1-Unnamed_15
Genes (10): CLN5, CLU, CTSC, HGFAC, HRAS, LAMP2, ME1, PGM2, PLOD2, XPO1

Column: 12964_2025_2215_MOESM3_ESM.xlsx-Tabelle1-Unnamed_16
Genes (10): CBR1, CCN2, LAMC2, ME1, PGM2, PRSS23, PSPH, RPS6KA3, YWHAH, YWHAQ

Column: 12964_2025_2215_MOESM3_ESM.xlsx-Tabelle1-Unnamed_17
Genes (10): CAP1, CCN1, COMP, CTSH, GSTO1, PGM1, PLOD1, QSOX1, RUVBL2, SNX2

Column: 12964_2025_2215_MOESM3_ESM.xlsx-Tabelle1-Unnamed_18
Genes (10): AP1G1, ARG1, LAMC1, MAP2K3, PGLS, PGM1, PLAU, PSMD3, TIMP1, VWF

Column: 12964_2025_2215_MOESM3_ESM.xlsx-Tabelle1-Unnamed_19
Genes (9): ACTR3, CTSD, ITGA3, LAMP2, PGD, PVR, RACK1, SLC16A3, TGM2

Column: 12964_2025_2215_MOESM3_ESM.xlsx-Tabelle1-Unnamed_20
Genes (10): ACTN1, ACTR2, ATP6V1H, CAPN2, CTSC, G6PD, MYLK, PSMD1, TPI1, UGDH

Column: 12964_2025_2215_MOESM3_ESM.xlsx-Tabelle1-Unnamed_21
Genes (10): ANXA2, CTSB, CTSH, G6PD, ITGA2, LOXL2, MAPK1, RBP4, RPS10, TPI1

Column: 12964_2025_2215_MOESM3_ESM.xlsx-Tabelle1-Unnamed_22
Genes (10): ACP1, COMP, DNM1L, GAA, MMP2, MTHFD1, RARS1, SERPINB2, TIMP3, TPI1

Column: 12964_2025_2215_MOESM3_ESM.xlsx-Tabelle1-Unnamed_23
Genes (10): ACTN4, ANXA5, CCT3, CDH6, CTSC, DDAH2, HMGCS1, IGFBP3, PGAM1, TIMP1

Column: 12964_2025_2215_MOESM3_ESM.xlsx-Tabelle1-Unnamed_24
Genes (10): BGN, CAT, CCT2, EFEMP2, F7, IGFBP3, MMP9, RAC1, SEC31A, SORD

Column: 12964_2025_2215_MOESM3_ESM.xlsx-Tabelle1-Unnamed_25
Genes (10): AKR1A1, ANGPTL3, CTSB, EIF1AX, LGALS1, MMP14, PRKCA, RAB2A, TUBA4A, VCAN

Column: 12964_2025_2215_MOESM3_ESM.xlsx-Tabelle1-Unnamed_26
Genes (10): ADAM10, ADAM15, CDH2, COL4A2, FETUB, FGA, MIF, RPS5, SLC7A5, TALDO1

Column: 12964_2025_2215_MOESM3_ESM.xlsx-Tabelle1-Unnamed_27
Genes (10): ACLY, AP2B1, BASP1, HPRT1, MIF, MYH9, RASA1, RPS6, SERPINB2, SERPING1

Column: 12964_2025_2215_MOESM3_ESM.xlsx-Tabelle1-Unnamed_28
Genes (10): ALDOC, ANPEP, CAD, CDH11, CDH13, GART, IGF2R, PSMA3, VCAN, VWF

Column: 12964_2025_2215_MOESM3_ESM.xlsx-Tabelle1-Unnamed_29
Genes (10): ALDOB, ARCN1, FBP1, FSCN1, ILF2, LAP3, MMP2, PKM, PSMA4, TIMP3

Column: 12964_2025_2215_MOESM3_ESM.xlsx-Tabelle1-Unnamed_30
Genes (10): ALDOA, ALDOB, CFB, ETF1, ITGA2, KRT18, MYH9, PFN1, PSMA6, QSOX1

Column: 12964_2025_2215_MOESM3_ESM.xlsx-Tabelle1-Unnamed_31
Genes (10): ALDOA, CES1, CFB, FGG, GAPDH, HPRT1, ITGAV, PFN1, PSMA4, RAB14

Column: 12964_2025_2215_MOESM3_ESM.xlsx-Tabelle1-Unnamed_32
Genes (10): ALDOA, CCN2, EPHA2, FBP1, FKBP4, MST1, PPT1, PSMA1, USP14, VCL

Column: 12964_2025_2215_MOESM3_ESM.xlsx-Tabelle1-Unnamed_33
Genes (10): ALDH7A1, ALDH9A1, APOA1, CHST3, LAMA3, PPIA, PSMA2, RAB5A, TIMP1, USP15

Column: 12964_2025_2215_MOESM3_ESM.xlsx-Tabelle1-Unnamed_34
Genes (9): CCN1, EGFR, GAPDH, ITIH4, LRP1, MMP9, PPIA, SDC4, TCP1

Column: 12964_2025_2215_MOESM3_ESM.xlsx-Tabelle1-Unnamed_35
Genes (9): EGFR, ENPEP, ETF1, GNAI2, MET, MMP14, RAB1A, SERPINC1, TGM2

Column: 12964_2025_2215_MOESM3_ESM.xlsx-Tabelle1-Unnamed_36
Genes (9): AHCY, C1R, CD44, HPRT1, PDGFRB, PSMD12, RGN, SELENBP1, THBS3

Column: 12964_2025_2215_MOESM3_ESM.xlsx-Tabelle1-Unnamed_37
Genes (9): ADH1C, CNN2, GNE, LDHA, NOTCH4, PABPC1, POSTN, PSMD14, SERPING1

Column: 12964_2025_2215_MOESM3_ESM.xlsx-Tabelle1-Unnamed_38
Genes (9): ALDH9A1, CTNNA1, GNAI3, LCAT, MASP2, PPIA, PSMD13, TPM4, UGP2

Column: 12964_2025_2215_MOESM3_ESM.xlsx-Tabelle1-Unnamed_39
Genes (9): CFB, FBLN1, GPC1, IGFBP3, KPNB1, PLA2G7, PRPS1, RSU1, USO1

Column: 12964_2025_2215_MOESM3_ESM.xlsx-Tabelle1-Unnamed_40
Genes (9): C2, CFD, FLNC, GMPS, MMP2, PGK1, PSMD14, SLC1A5, TXN

Column: 12964_2025_2215_MOESM3_ESM.xlsx-Tabelle1-Unnamed_41
Genes (9): ADH5, CD99, CPB2, EGFR, GLO1, GNAI2, ITGA2, PKLR, SLC1A5

Column: 12964_2025_2215_MOESM3_ESM.xlsx-Tabelle1-Unnamed_42
Genes (9): C3, CD276, CORO1A, GSPT1, HSPA5, IGFBP2, LDHA, LRP1, VTN

Column: 12964_2025_2215_MOESM3_ESM.xlsx-Tabelle1-Unnamed_43
Genes (9): BGN, C1R, CAV1, DPP4, HSP90B1, NT5E, PSMA7, TKFC, VASP

Column: 12964_2025_2215_MOESM3_ESM.xlsx-Tabelle1-Unnamed_44
Genes (8): ASL, CD59, CP, HSPD1, PCOLCE, SERPINC1, UGP2, VCAM1

Column: 12964_2025_2215_MOESM3_ESM.xlsx-Tabelle1-Unnamed_45
Genes (9): ACTA2, EXT1, GPC1, JUP, LTA4H, PDLIM5, PROZ, SRM, STIP1

Column: 12964_2025_2215_MOESM3_ESM.xlsx-Tabelle1-Unnamed_46
Genes (8): CD55, HTRA1, LAMB3, LDHA, NQO1, PFKL, PGK1, TGFBR3

Column: 12964_2025_2215_MOESM3_ESM.xlsx-Tabelle1-Unnamed_47
Genes (9): BPNT1, JUP, LYN, MMP14, MSN, P4HA1, PRDX4, PSMB5, THBS1

Column: 12964_2025_2215_MOESM3_ESM.xlsx-Tabelle1-Unnamed_48
Genes (8): C2, COL5A1, F10, MDH1, NFASC, PRDX1, PSMB2, VCAN

Column: 12964_2025_2215_MOESM3_ESM.xlsx-Tabelle1-Unnamed_49
Genes (9): BMP1, COL4A2, CPN1, GOT1, GSS, HSPA5, PSMB3, SERPINH1, XPNPEP1

Column: 12964_2025_2215_MOESM3_ESM.xlsx-Tabelle1-Unnamed_50
Genes (9): ARPC2, C3, COL4A1, FN1, HSPA5, P4HA2, PCBP1, PGK1, PTGES3

Column: 12964_2025_2215_MOESM3_ESM.xlsx-Tabelle1-Unnamed_51
Genes (9): COL6A2, COL9A1, CP, DPP4, IDH1, LTA4H, MDH2, RPS3, TGFBI

Column: 12964_2025_2215_MOESM3_ESM.xlsx-Tabelle1-Unnamed_52
Genes (9): AGL, CDH11, CNTN1, EHD1, FAH, LDLR, LTA4H, PFKP, RPL14

Column: 12964_2025_2215_MOESM3_ESM.xlsx-Tabelle1-Unnamed_53
Genes (9): A2M, ATP6V1D, COL6A3, GALK1, GCLC, IDH1, PGK1, TGFBI, XPNPEP1

Column: 12964_2025_2215_MOESM3_ESM.xlsx-Tabelle1-Unnamed_54
Genes (8): FBN1, GNB2, GSN, ITGA5, NIBAN1, PMM2, RPS2, VNN1

Column: 12964_2025_2215_MOESM3_ESM.xlsx-Tabelle1-Unnamed_55
Genes (7): APOC1, F10, GFPT1, GSTA3, HSPA5, PPIB, RPL18

Column: 12964_2025_2215_MOESM3_ESM.xlsx-Tabelle1-Unnamed_56
Genes (7): CALM1, CCT7, CD44, EXT1, FN1, GOT1, NMT1

Column: 12964_2025_2215_MOESM3_ESM.xlsx-Tabelle1-Unnamed_57
Genes (6): APOC3, EXT2, HNRNPA1, HSPA4, KLKB1, MATN3

Column: 12964_2025_2215_MOESM3_ESM.xlsx-Tabelle1-Unnamed_58
Genes (6): CCT5, FBN2, GCLC, GNG12, HSPA1A, IDH1

Column: 12964_2025_2215_MOESM3_ESM.xlsx-Tabelle1-Unnamed_59
Genes (5): CCT4, GALE, NOTCH2, TF, WARS1

Column: 12964_2025_2215_MOESM3_ESM.xlsx-Tabelle1-Unnamed_60
Genes (5): BMP1, CCT6A, P4HA1, TAGLN, XRCC6

Column: 12964_2025_2215_MOESM3_ESM.xlsx-Tabelle1-Unnamed_61
Genes (5): COL5A1, COPA, GNB2, QDPR, RRM1

Column: 12964_2025_2215_MOESM3_ESM.xlsx-Tabelle1-Unnamed_62
Genes (5): APOC2, GCLC, PSMC4, PTGES3, SDC4

Column: 12964_2025_2215_MOESM3_ESM.xlsx-Tabelle1-Unnamed_63
Genes (5): APOC1, LAMA2, NAP1L1, P4HA2, PFKL

Column: 12964_2025_2215_MOESM3_ESM.xlsx-Tabelle1-Unnamed_64
Genes (5): CD9, CDK1, PA2G4, PCOLCE2, PSMC6

Column: 12964_2025_2215_MOESM3_ESM.xlsx-Tabelle1-Unnamed_65
Genes (5): COPS5, EIF2S1, KLKB1, LRP1, SDC1

Column: 12964_2025_2215_MOESM3_ESM.xlsx-Tabelle1-Unnamed_66
Genes (5): EPRS1, FBN1, LAMA3, PSMC6, TGFBI
